Paper: PMC12177953
Gene lists read by software from the paper's tables and supplementary files (Rummagene). Names were converted to human gene symbols, whatever the organism studied; row order is not kept.

Column: 40246_2025_775_MOESM1_ESM.docx-0-Gene_1
Genes (9): ADGRV1, CDH23, CEP78, CLRN1, HARS1, MYO7A, USH1C, USH2A, WHRN
